Paper: PMC3531428 (part 1 of 2)
Gene lists read by software from the paper's tables and supplementary files (Rummagene). Names were converted to human gene symbols, whatever the organism studied; row order is not kept.

Column: pone.0053003.s009.txt--Unnamed_1
Caption: the 6 clusters identified, Cluster 1 and Cluster 2 are particularly informative (see Fig **S4**)  Genes clusters for the PAM analysis of Figure 5C and Figure S3. Clusters of the 1169 genes altered >1.5-fold, p<0.01 ANOVA Benjamini and Hochberg corrected between NT2/D1-R1 control or DNMT3B knockdown cells untreated or treated with low dose 5-aza.(TXT)  Click here for additional data file
Genes (103): HMGB3, MLEC, DHCR7, HSD17B4, MGST2, WDR70, RNF130, PSMD1, ACLY, SCARB1, ASH2L, FAM222B, ARMH3, RCN2, FOXN3, CBFA2T2, INO80D, LAPTM4B, SUCLA2, FDFT1, NCOR2, SCAMP5, ARL6IP6, INO80E, APEH, RND2, RERE, ITGB5, PEX14, SERINC2, GDF3, IFT52, CGNL1, PDIA6, TPST2, CXCL12, MED25, DLG3, FAM162B, PRICKLE1, DPPA2, RAB3IP, SAPCD2, VDAC1, ACTB, CTPS2, SEPHS1, TTC31, NANOG, MID1IP1, GLDC, CD24, PTGES3, PPP1R16B, TALDO1, PSME1, SPAG7, USP44, XBP1, MAD2L2, PHC1, DCUN1D5, EPB41L2, HSD17B12, APOBEC3G, SSBP3, HESX1, HYOU1, TIMP4, HCFC1R1, RAMP2, GLI2, ADGRL1, PIM2, PLPP1, SOX2, AKIRIN2, LRRC47, MCCC1, SLC45A4, ABHD12B, LRP4, MAP4K1, CD276, IDH1, KDF1, PTOV1, LRIG1, ATP5PD, FES, CDA, SPTBN1, CHEK2, SP8, SUMO3, SCRIB, CTDSPL, PKIB, TULP4, DPPA3, LITAF, ZNF423, NREP

Column: pone.0053003.s009.txt--Unnamed_3
Genes (291): NDRG2, SRPRB, HES2, DUSP14, SLC7A5, HGS, FBXO6, PRAC1, MIEF1, TTC4, ITPRIP, ARHGEF19, NENF, RHOC, CHD8, CCND1, TRABD, PCLAF, CD68, PARP3, LTO1, ZHX2, ABCF1, LEPR, RABEPK, SERTAD2, SQSTM1, INTS10, CGN, PLEKHF1, XPO5, PRXL2A, CDC20, ZFHX3, HELZ2, TXLNA, PPA2, ATP2B4, IER3, CTRL, CATSPER2, INIP, TSEN34, FOXO3, ZRANB2, PNPT1, UTP23, CSRNP1, NHERF1, SLC2A3, TBX3, IMPDH1, TNFRSF12A, GEMIN4, SLC25A19, AHNAK, AIRE, SPTLC1, TIMM22, IRF7, TFAM, SLC16A12, CDAN1, PLIN3, SIDT2, SHCBP1, SLC25A51, SPG7, MARK2, MCOLN3, PEG3, CDH2, BRD9, NOTCH1, PLAU, NFE2, ZNF430, WRAP53, MYOF, ELF3, TRIM8, SERPINE1, RCL1, TAF15, LILRB3, TDG, CUEDC1, GPR162, CCR7, DPH2, CDK10, IL2RB, BOP1, OAF, VCX3B, MACROH2A1, NOPCHAP1, CFAP119, RING1, F2R, FARSB, SERTAD1, PUS1, PTPRA, ADM, DENND6B, GATA2, ENKD1, HES4, USP3, DEDD2, PITX1, TNPO1, NLRP8, BTG2, SPANXD, CCN2, THOC5, MRPS12, DNLZ, VCX3A, DDIAS, REXO4, FJX1, INTS12, CMTM3, NSMF, SDC1, AP3M2, MED20, TARBP2, CLDN10, CREB1, KRT17, IER5, PLEKHG3, DAPP1, KRTAP6-3, VCX2, FZD2, FKTN, TSSC4, IL18, UBE2J1, CCND3, KAT2A, ARL16, CLK3, TRAPPC2L, HDAC1, GNPDA1, PIAS4, CCN1, TMEM41B, CRIPT, AVPI1, IL17RB, PEA15, PDE4C, IMP4, TMEM150A, LGALS7, BRAT1, LBH, CXXC1, CCDC102A, SULT1A1, LILRB1, AFMID, SF3A3, CTSB, SRRT, SNAPC4, ALPP, SOX15, PRKRIP1, KCNH6, FOXO4, TEX10, N4BP2, GJC1, CFAP418, EZR, PRDM4, FANCG, CCR6, WDR75, KRT80, VCX, NFKB1, NKRF, MAP7D1, EOLA1, DNAJC28, GLA, RP9, BRPF3, RPL7L1, GABPB2, ELF4, MCM8, CXCL14, TMEM267, CTNS, DAGLB, METTL1, ZNF689, RRP36, CLCF1, USF1, TAGLN, SLC2A1, RALGDS, CDC37, E4F1, PPAN, MED10, DDI2, RIPOR2, TRIM51, CRCP, NACC2, KLF6, IL10, TRMT1, SHMT1, BST2, CIB1, EXOSC10, ZNF652, SOCS2, TPRG1L, CEP85, C8orf33, FAAP20, ISG20, PSMC1, BUB3, GLE1, EOLA2, TMUB2, CDX1, RPL29, KRTAP21-2, NBPF10, MRGPRF, CSNK1D, ANXA1, GPER1, FAM53C, RFWD3, RUNX3, CRABP2, CTSV, ZFAND2A, PHB1, DMC1, BIRC5, HSPA1A, STEAP3, GLIPR2, NMD3, GDF15, EI24, NUAK2, CCDC85C, EMP3, COL17A1, EMILIN2, MKNK2, GADD45A, MEPCE, MED19, ACVR1B, LGALS7B, OCIAD1, WLS, CD44, HARS1, HES1, CMBL, VWCE, ZNF682, ADGRG1, CDKN1A, AGO2, ITPR3, BMP4, CSF1R, AKIP1, AEN

Column: pone.0053003.s009.txt--Unnamed_5
Genes (155): EBI3, DDX24, ASB9, SMU1, BAG3, RPL7L1, CASP3, METTL21A, CLP1, FAM217B, DTWD2, SNRNP25, VDAC3, PPRC1, CER1, COA7, FOSL1, DNAJC9, ABRAXAS2, BRD8, CAV1, ARHGDIB, NGDN, GLIPR1L1, HSPH1, BUD23, GNL2, GTF3C6, FST, AIMP2, PSMB10, CA2, FASTKD3, PDGFRB, GDF11, AMER1, NME6, MTA2, NTF3, MRPS11, CFAP298, ZDHHC6, TM7SF3, MRM3, SLC20A1, MAT2A, POLR3C, MCM4, PRMT5, NAV2, RBM22, RSL1D1, PTGES, CEPT1, CTNNB1, EXOSC2, ORC5, COIL, METTL13, ZMAT3, RPL9, ZNF816, CTSL, SFXN4, UTP4, NOP58, DDX51, DRAM1, PAK1IP1, KRT8, PTRH2, RAE1, ZNF207, PSMA4, BRPF1, HSP90AA1, ZNF337, CRK, PDCD5, MPHOSPH10, IFNGR1, NOP2, GAD1, STK36, KANSL2, DCLRE1C, NEFH, DYNLL2, NXF1, NOP16, DYRK2, BRMS1, LUZP1, ZNF286A, NUAK2, COL7A1, ZNF621, NOL8, ODC1, ZNF14, DIMT1, MTG1, CABYR, MT1E, CEACAM1, MBNL3, GNL3, ANXA2, HAUS2, ZHX2, OAT, NTS, MRPS17, POLE3, GRSF1, PPP1R11, ZNFX1, SLC25A14, EOMES, ASNSD1, RNF34, FEM1A, PLIN2, GPATCH4, CCT6A, ID3, VASN, MRTO4, SCO2, ANAPC13, GNL3L, BCL11A, ZBTB33, CHST15, DNAJC7, PRPF40A, BLZF1, ADAMTSL2, RIC8A, DUSP5, ABITRAM, DDI2, RPP40, NOP56, POLR1C, SUSD2, CNN3, TSR1, NOL6, HSPA8, SLC35E1, MMACHC, PRPF4, UTP11, FHL2

Column: pone.0053003.s009.txt--Unnamed_7
Genes (36): PA2G4, MT1G, RRM2, GNL3, INTS13, POLRMT, M6PR, HPRT1, NCOA5, APEX1, GAD1, HCLS1, CCT2, UTP14A, LEFTY2, LYAR, EIF4G2, RPL6, SYNE4, PDCD2, LEFTY1, BRIX1, TNFRSF13B, TP53, LGALS3BP, GPC4, NOLC1, NODAL, SMAD7, HSPA8, NOP56, FIP1L1, CSNK2A1, CTCFL, MORF4L2, MAZ

Column: pone.0053003.s009.txt--Unnamed_9
Genes (130): PCK2, DNMT3B, KYAT1, GMDS, FAF1, UBE2L6, TLE2, DNASE2, IL21R, BCAS4, LPCAT3, RAF1, NIPSNAP1, ADA, NLGN4X, CEBPB, CCND2, SH3KBP1, TCL1B, TSEN15, H2AC18, RBP7, LEMD2, LAMP2, CALB2, GPT2, SPRY1, NPTX2, CTDSP2, GAL, STX16, MTHFD2, GMPPA, RPL39L, LRRC20, NKX3-2, GNG7, EEF2K, KCNK12, TMEM145, CA4, TRPC4AP, RAB3GAP1, H2BC12, CDC42EP5, FADD, HK1, UBE2L3, PHGDH, CYP2F1, LHPP, MSRB2, TRIB3, MAP2K3, ALPL, GPSM2, SH2B3, LRPAP1, SLC3A2, SPTSSA, ADM2, ITGA3, CXCL16, EFR3B, DDIT4, ITSN1, P3H1, UNC5A, LPIN1, MANBA, NAGLU, XBP1, GRAMD1A, ROBO3, IGF2R, DLL3, SLC8A2, H2AC25, H1-2, VPS8, LRRC26, ASNS, CBS, SPTAN1, CARM1, HPDL, LRP5, PPM1B, SRPX, SLC25A23, CNTNAP1, HTRA1, P3H2, SNCA, METTL22, TMEM132D, H2AC20, STN1, SUN2, CD248, MED30, SLC27A1, EVI5L, H2AJ, NPRL3, NDUFS4, EPAS1, ZCCHC12, GALR2, FGGY, SLC25A35, PCDH19, TCEA2, HYAL1, DPPA5, MVB12A, AARS1, KLHDC4, IRX4, STK40, DGKQ, ABCB9, ABR, WBP2, NDUFS7, GLG1, BEX5, EGR1, FBLN2, OPLAH

Column: pone.0053003.s009.txt--Unnamed_11
Genes (304): ILRUN, BABAM2, EVL, SUMF2, AHCYL2, AP3D1, PLAAT3, CORO1B, TAB1, SORL1, FBXL20, SMPDL3B, TRIML2, ACSS2, SURF6, NRROS, ARHGAP4, LRBA, TMT1A, ZC3H4, DOCK6, PLCXD1, CKLF, A4GALT, PDIA5, IL27RA, TRAPPC1, PRKCA, MTHFD1L, STK39, POLR1D, PLA2G10, FLNB, SASH1, SHMT2, ACTN4, SEMA4B, SELENOV, PEX7, ITLN2, NUP210, CRISPLD2, USP44, ECH1, SPON1, MMD, ICA1, ITGA9, PEX11B, HERC1, PACSIN1, RTL8C, CYP2S1, C11orf71, UMODL1, CLIP2, JARID2, THY1, SAT1, MGST3, SEMA4D, ADCK1, NOMO3, COX17, TCF7L1, RIMS3, TTC39B, RGS4, KIF13B, APP, GRM4, SLC52A3, FGFRL1, ADA2, ARRB1, ZFPM1, MID1, RNF150, C17orf58, SLC23A2, KIF1A, ARMH4, TLN1, LSS, PPP1R35, CHLSN, LAMTOR1, INTS15, NFE2L3, PCDHB5, SLC29A2, ENPP2, PITPNC1, CPT1A, PRSS8, SPINK2, FBLN1, CSMD1, TMSB15B, RASIP1, EPHA1, CAMKMT, COX7C, SPSB2, STC2, HAGH, FGF19, CLASP1, TMEM9, CST1, KIF1B, SPOCK1, DEPTOR, JPH3, COMMD1, TRAK1, PNKP, UBE2E2, SDF4, UNC13B, HEY2, CACNA2D2, RPS6KA2, NFE2L1, ETV5, PC, GSTM2, NOTCH3, CTNNA1, DYM, TM7SF2, PDPN, MACF1, PBX3, WRAP73, SCGB3A2, DPEP3, TESK2, F11R, ANKRD9, DGLUCY, CMIP, PBX1, MYO5C, DHRS7, WARS1, ARSL, IMPA2, NSMCE1, PLOD3, CASK, ARHGEF10, GAS7, ALG9, PEPD, KIAA0319L, SND1, FCGBP, PEMT, FGFR4, SMIM14, TM9SF4, BEX3, GTF3C1, TRAPPC12, CBR3, VSNL1, TSPAN9, MAN1C1, NSUN7, SMARCA2, PTPRA, PGM1, RAB37, HINT2, CHST8, MAL2, TMSB15A, TBCD, FTO, MAPK3, SBK1, PTBP3, CDH3, TPT1, PTPRK, ACAD10, SLC6A9, CD19, ADCY1, SLC25A42, CHFR, GSTM1, MYO9A, SFRP2, LRP8, SEMA6B, EIPR1, CHRNB1, FIGNL2, MPRIP, LARGE1, PPM1H, ANKRD35, KHDC3L, EXTL3, AP3B1, CHCHD6, SMYD3, LHFPL4, CTH, PCCB, FAM168A, DOCK1, FZD7, CALY, PNPLA6, HIBADH, DLL3, P4HB, TMED2, RALY, YIF1B, PPP1R1B, DCTN2, C1orf115, STAT5A, LDB2, SLC22A23, YBX2, UGT3A2, MKRN1, DTD1, NUDT14, PLA2G3, HOMER2, TMEM125, NCOR2, AGAP1, ACOT11, RASL11B, CTNNBIP1, TRAPPC9, KANK3, ST6GAL1, PPP2R2C, NPAS1, SPRY1, DHPS, PDZD4, ZSWIM4, DET1, SPIDR, PTGFRN, LONP1, SCNN1A, MAPKAP1, ACOT7, FGD1, MTSS1, GPM6B, PSRC1, CRMP1, BABAM1, RAP1GAP2, VAMP1, SH3GLB2, SLC16A10, COMMD7, ACAT2, CAPZB, DYSF, H4C16, RUSF1, DNAJB6, ERCC1, DPYSL3, TMEM185A, REEP6, CHST13, FADS1, LDOC1, ADGRV1, KCNE5, TLN2, RAB3IL1, AACS, SNRPN, ITFG1, HACD1, FARS2, ZBTB46, NUCB1, TRPC4AP, MLLT11, SLC39A11, TACC2, SLC66A3, LANCL1, AFAP1, TMC6, ACACA, PSAT1, PELI1

Column: pone.0053003.s011.xlsx-sTable6-Table_S6_Primers_used
Caption: was employed using the ddCT method normalized to GAPDH. Primer sequences are listed in **Table S6**  Primers used in this study. (XLSX)  Click here for additional data file
Genes (10): TLR4, LMNA, SOX15, TCEAL1, RIN1, ANK1, GAPDH, STK17A, ACTA2, ANXA1

Column: pone.0053003.s008.txt--Unnamed_15
Caption: Lists of the genes represented in Fig. 5B and Fig. 5C are provided in **Tables S3**  Genes used for cluster analysis in Figure 5B . The 541 genes altered >1.8-fold, p<0.01 ANOVA, Benjamini and Hochberg corrected between NT2/D1-R1 control or DNMT3B knockdown cells untreated or treated with low dose 5-aza.(TXT)  Click here for additional data file
Genes (461): MAN1C1, HIBADH, NPTX2, ASNS, MSRB2, VCX3A, CDC42EP5, MEPCE, DPYSL3, POLR1C, HSD17B4, UMODL1, DDIT4, ELF4, FLNB, FADS1, CXCL14, H2BC12, RGS4, DPPA5, VCX3B, AHNAK, HCFC1R1, P4HB, IMPDH1, PLAU, ANAPC13, AP3M2, METTL1, TNPO1, GLG1, PLEKHF1, CEACAM1, CCN1, ANXA2, SQSTM1, CHFR, ACACA, GSTM1, UTP14A, TNFRSF13B, MRM3, PACSIN1, DDX51, SIDT2, MRPS12, H2AC25, TAGLN, NRROS, SUSD2, HES2, SCARB1, LEFTY2, AFAP1, NOL6, C1orf115, BEX5, CCN2, GSTM2, MED30, ANXA1, KRT8, CCND3, CTDSPL, TPST2, SMYD3, CAPZB, MCM8, RPL6, TRMT1, ATP5PD, VWCE, RABEPK, SND1, MCCC1, VSNL1, TCF7L1, CSRNP1, CHEK2, EOLA1, EEF2K, SERPINE1, RPS6KA2, TSPAN9, SFRP2, SUN2, CFAP418, VAMP1, EBI3, EVL, SHMT2, RUNX3, RASL11B, FAM53C, TPRG1L, ITPRIP, FAF1, ARHGEF10, NLRP8, NEFH, PIM2, PLIN3, GEMIN4, CACNA2D2, HAGH, ADGRG1, GPATCH4, CD68, CDAN1, BMP4, NOP2, ETV5, COMMD1, GLDC, ZSWIM4, PCLAF, CHST15, DOCK1, NANOG, PTOV1, FGFRL1, UTP4, MID1IP1, GADD45A, H1-2, HEY2, NIPSNAP1, IL2RB, RCN2, CYP2F1, HESX1, LDOC1, TMEM145, ADCY1, SLC16A10, BUD23, WARS1, MCM4, PEG3, COMMD7, SORL1, TNFRSF12A, A4GALT, LPCAT3, ABITRAM, LTO1, SMIM14, EGR1, COL17A1, ZDHHC6, SAT1, TXLNA, FDFT1, EPB41L2, HACD1, CRABP2, CNN3, GDF15, ZNF652, AHCYL2, CDH3, DYSF, IER3, PPP1R1B, SLC20A1, CXCL12, NOP56, PEA15, SEMA4B, LONP1, TMSB15B, KCNK12, VCX, SEMA4D, EVI5L, IL27RA, PTPRA, KIF1A, PBX3, WLS, MAP4K1, CAMKMT, BAG3, MTHFD1L, GAS7, ADAMTSL2, NTS, TAF15, CRIPT, NUCB1, ZNF430, PITX1, LSS, SLC3A2, GRM4, ACTB, ZNF423, PNKP, APP, FTO, AIRE, NFE2L3, MYO5C, REEP6, RAP1GAP2, BOP1, NDUFS4, KDF1, CLCF1, ADM2, ABR, TTC4, DPPA3, TRIML2, VCX2, TMEM267, MACROH2A1, GPER1, PEMT, HSPA8, AVPI1, AGO2, FKTN, SHCBP1, DNAJB6, RAB3IP, ANKRD9, EOMES, PLAAT3, GPR162, HINT2, NCOR2, FOXN3, ELF3, GRAMD1A, MAPKAP1, RPL7L1, HCLS1, ADCK1, DOCK6, SCNN1A, ZHX2, CLASP1, MT1E, JPH3, MTA2, CXCL16, TMC6, NPAS1, SEPHS1, H2AC18, SPANXD, TIMP4, CALY, KRT80, OAT, CA2, CTNNBIP1, CHST13, MAL2, DNAJC28, RND2, MID1, HES1, IDH1, NACC2, ID3, CCND1, LDB2, MPRIP, SLC66A3, LHFPL4, NBPF10, SLC22A23, NFE2, IL21R, GAL, ODC1, WRAP73, GNL3, CBR3, SH3GLB2, ZFHX3, EZR, FBLN1, ZMAT3, ADM, APEH, SLC25A19, THY1, GTF3C1, GNL3L, PRXL2A, SPSB2, F11R, HGS, SURF6, TBCD, CXXC1, TCL1B, BTG2, ZNFX1, HYOU1, SEMA6B, RALY, AMER1, UNC5A, LRP5, PNPLA6, MRTO4, ITFG1, COL7A1, HARS1, PRAC1, RSL1D1, RALGDS, SNAPC4, CBS, RIMS3, FGGY, LRBA, CATSPER2, CLIP2, SLC52A3, H4C16, BIRC5, DUSP5, NUAK2, RPL29, KIF1B, SERTAD1, RRM2, ZCCHC12, FOXO3, SOX15, GLIPR2, LEFTY1, CDKN1A, CD24, SPRY1, FIGNL2, MVB12A, DTD1, IMPA2, HK1, PGM1, FAAP20, PITPNC1, PRSS8, CEBPB, AIMP2, SLC2A1, PTBP3, GTF3C6, SNRPN, H2AC20, TRIM8, DIMT1, INIP, CYP2S1, SRRT, HERC1, EMILIN2, MAPK3, SLC25A51, SOCS2, FGFR4, CTRL, GMDS, KIAA0319L, KAT2A, RBM22, CUEDC1, PDZD4, YBX2, PSAT1, ARL16, CDX1, TRIM51, DGKQ, PAK1IP1, IRF7, GAD1, MKNK2, TMSB15A, NFKB1, DPH2, IRX4, DYM, SLC8A2, BCL11A, HSPH1, CFAP119, BEX3, TCEA2, AGAP1, MKRN1, KCNH6, SRPX, MAP7D1, XBP1, HSPA1A, SBK1, CLDN10, CRMP1, STEAP3, SOX2, PCDH19, NPRL3, GPM6B, DNASE2, TRAPPC9, SMPDL3B, COA7, GDF3, TRPC4AP, MBNL3, MYOF, PLPP1, GPT2, PEX14, JARID2, DLL3, CREB1, CD248, TRAPPC1, PCK2, SLC23A2, DNMT3B, NODAL, PPP1R35, KHDC3L, RTL8C, AFMID, SFXN4, SERTAD2, ZBTB46, NKX3-2, ZNF14, RASIP1, EXTL3, CDC20, CMIP, SH2B3, SLC45A4, RNF130, PHC1, CA4, NTF3, ADA2, EPHA1, ACSS2, MORF4L2, CAV1, UBE2E2, FCGBP, CTNNB1, PPAN, TM7SF2, PPA2, FAM162B

Column: pone.0053003.s007.txt--Unnamed_1
Caption: 5-aza, and cisplatin treatments (Fig. 3B). The genes of each cluster are provided in **Table S2**  Genes clusters for the PAM analysis in Figure 3B . Clusters of the 1130 genes altered >1.5-fold, p<0.02 ANOVA, Benjamini and Hochberg corrected with low dose 5-aza or cisplatin in NT2/D1 cells.(TXT)  Click here for additional data file
Genes (609): MTFR1, SNX2, ARHGEF6, SIRT4, TOX2, DDX25, NPRL2, LTA4H, ABCG1, ZDHHC19, PCK2, OTOF, RCCD1, SLC16A3, KYAT1, CPEB1, SHD, ANG, IL20RB, CD52, RGS20, DUSP3, RAB3IL1, SWT1, BHLHE40, CEACAM1, WDR33, NUMB, GARIN1B, NUDT18, TIPE1, ADORA2B, ZBTB34, EFNB3, TPP1, CAMLG, XYLT2, AHNAK, CRELD1, HSPB8, SLC66A3, CLDN10, CCDC136, BGN, TDRD5, TMEM31, AXL, CDH1, VWA5A, SPINT2, CTHRC1, ANKDD1A, TSPAN31, VASH1, RAC2, IRF1, STAT2, IQCK, RIPPLY3, FANCE, MLXIPL, ADGRG1, KLF2, SORBS3, ELF4, MOSPD2, NFIL3, ARL6IP5, MPZL2, BCAN, SEPHS2, OLIG2, SMARCAL1, DDIT3, TP53TG3, WDSUB1, MTMR11, RALGDS, ASGR1, ZFAND2B, CLEC3B, UPK1A, RUNX3, TMEM91, DYNC2LI1, NFKBIZ, NOAZFP, SSH3, PRR13, FABP3, NDNF, STARD8, BTG3, ITGA5, FAM167A, DDX50, NMRK1, DCXR, FOXI2, CCNB1IP1, HEXB, PROCR, KIFAP3, CNTNAP1, FAM181B, ISG20, TMC6, TMEM144, IL11RA, CCR7, MANBA, RPP25L, BAIAP2L1, FAM131A, CACNG6, TMEM44, SPATA20, STX3, CDH10, FNIP1, CLIP3, CLCNKA, MIF4GD, DLK1, CYB561D1, ZCCHC12, COMMD3, MAP3K8, LAD1, COTL1, TIMP1, FBXL20, SHFL, PNMA2, VWF, RASL12, LACTB, PNISR, CRABP2, PDLIM3, HSPBAP1, DKK3, PKDCC, SPATA7, S100A13, DLL1, SIDT2, OPRL1, PNCK, GNG7, MFNG, NOVA2, DNAJC27, CHD3, MTURN, KANK4, MGST2, EHBP1L1, ITPR3, FXYD6, NMRK2, CNTFR, RSPH3, FAXDC2, BACC1, ZNF319, ABTB1, CDKN3, PLEKHA2, LRRC42, PRKCB, SQSTM1, ADAM19, ACSF2, NKD2, IFNLR1, IL32, COA1, SLC8A2, PPP1R15A, HTR3A, PSME1, ANKRD24, ANGPTL4, NUB1, TRAPPC6A, RPRM, PRDX5, EPOR, RPUSD3, APOC1, GATA5, ATXN3, KDELR3, IGSF3, CAMTA1, MRI1, NHLRC3, PRPH, MYPOP, CXCL14, PLEKHB1, EGR1, SCRN1, NSUN7, PINK1, GSTA4, BAG3, RND2, MERTK, RHOQ, SECISBP2, KLHL5, MICA, IGDCC3, KRTAP21-1, NR1H3, ADM2, TJP3, HES4, PLAAT3, C1orf54, AFAP1L2, RENBP, HSD17B14, FAM107A, CLIC6, A4GALT, ECHDC2, LEMD2, BLVRB, LYPLAL1, AP3M2, HSPA12A, HINT2, GNPDA1, TCEAL2, PALLD, PTGS1, LTBP4, C1QL4, HRK, DUSP10, SCARA5, ASS1, RAB29, NDRG4, KLHL12, ZBTB46, ZNF337, PLCG2, SLC29A4, ATF3, OMA1, MAP4K2, TFB1M, REEP6, RRAGD, QNG1, EFNA1, MKNK2, SUGP2, IL10RB, PMEL, ZNF197, NEK2, SLC67A1, TFAP2C, NPAS1, MBNL3, OCEL1, ARHGEF2, GCA, DET1, SLC7A10, MAOA, RALB, SHE, CMBL, IRX6, DNAJB2, ARHGAP9, UBE2L6, AUTS2, MAP4K1, CACNB3, ATF5, COQ10A, PNMA8A, BABAM1, CTSL, PTPDC1, B2M, RAB13, FUCA1, TUBG1, FAM162B, GLB1, LMO2, MLKL, MEIOB, MOB3C, KLHDC8B, SOX18, SYT13, TPD52L1, PPP3CC, NTF3, LOXL4, TDRD7, SCG2, AIPL1, ALS2, LAMTOR2, IFI27L2, PLIN2, HNRNPA2B1, STMN2, MTIF3, CDKN1B, PLEKHG4, RAPGEFL1, SMAD6, SLC27A1, GSTO1, BCL6B, ZNF34, F12, GEMIN8, ENO2, RAB32, TMEM54, EFHD1, BEST1, PMP22, NOD1, ADCK2, RNF14, NFKB1, SPATA17, KIF15, ERMP1, PYY, S1PR5, FXYD5, PLAAT4, PTGR1, TIE1, ACAD11, SLC35A1, LGI1, DFFA, PMM1, FNDC5, CLDN23, NSUN4, CSPG4, KLK6, RNF39, LDHD, PIGX, TAC3, TM2D1, TSPO, EML3, TTC23, PPP1R18, THBS4, OSBPL6, ANKMY2, RAB23, SAT1, SNAP91, C21orf58, APBB3, LGALS1, AARS1, DNALI1, PROS1, NPTX2, P4HA2, TRIM68, TNNC2, TNNI3, CRABP1, UNC5A, SAMD14, FCER2, MMD, ZNF823, HELZ2, KLF6, CCNG1, APLNR, SOX21, CBR4, RAB3IP, PRCP, CAMK2N1, FLRT3, HERC5, MXI1, FOXD2, DUSP5, FAM161A, IFT25, PFKFB4, DPAGT1, MAP3K6, PLIN3, IFITM2, PHYH, TXNIP, TLCD5, SPOCD1, PLA2G2A, RAB11FIP1, JUN, CCNO, NUP62CL, LAG3, DEPP1, KLHL36, ATP1A2, LIX1L, DEF8, FILIP1, RASL10A, TINF2, IFITM1, S100A4, FAM43B, GALT, HDHD3, TUBG2, SRPX, CAND2, IDO1, COL11A1, NDFIP2, ZMYM6, WLS, DNASE2, MAP1LC3C, KLHL24, VPS37D, LFNG, PPP1R14A, CCDC28B, SLC13A5, BCL6, ASMTL, ELF3, SMCO4, NUDT14, IRX3, DLL3, MKNK1, P3H1, UQCC2, SNCA, LHX2, PLEKHH3, INHBE, LRRC28, YPEL5, CCDC167, ODAD3, CETN3, SDCBP, ACOT13, MPDZ, TSPAN7, IL27RA, SGSM1, COMMD6, S100A10, MCOLN2, DYNLT5, SMIM14, SLC8B1, SETDB2, SH2D3C, N4BP2L1, WDR54, NDRG1, LRRC26, C12orf76, ISG15, SDHAF4, CA4, COL1A1, CYSTM1, STMN4, KIAA0930, CASTOR1, GET1, FBLN2, LARP6, CNN1, NPC2, NUDT7, OCIAD2, HCFC1R1, FRMD8, SELENOM, POLR3GL, IGSF11, CNTNAP2, CREBRF, CDC42EP5, SYT7, PKD1L2, CD70, PPP1R11, RDM1, RAB24, TSC22D3, ITGAX, GSTO2, PPIC, ABR, PTTG1, CYP4F22, TCEA2, ARRDC2, CFDP1, NYNRIN, RGS10, ZNF792, ATP2B4, EFEMP2, ZNF467, MAN2B2, EFR3B, KCNJ4, SLC7A5, TTC3, IFI6, PDYN, PAPLN, SECISBP2L, RGCC, RIMS3, DBNDD2, MYL6B, KLF9, ACOX2, SYNGR1, RPS29, CFAP95, MAP1LC3A, LAMA5, CYP26B1, RNF149, TRIM4, KCNJ8, HRC, AMHR2, FAM120B, BNIP3, RAB7A, ARL9, RILPL1, ATP5F1E, ADA, C5, NFE2, RASD2, SAPCD2, SLC25A42, SYT11, TAGLN3, TNFRSF1B, RRAS, RFESD, KCNA5, TSC1, SLC25A23, CAVIN1, PAMR1, SCARB2, CCNDBP1, MGAT3, ENO3, COL13A1, PAQR3, CAPN11, BBS2, SEC22A, HDDC3, TNNC1, DHX32, SUMF2, EEF2K, ATP6V1E2, PRKCD, CA12, PLAU, SULT2B1, SMAGP, MYH11, RIPOR1, SMUG1, APH1B, APBA3, PPARG, CHMP2A, OPTN

Column: pone.0053003.s007.txt--Unnamed_3
Genes (66): FANCC, LCAT, PKIG, PLK2, ARFGAP3, FOSL1, ANO1, SPATA18, MSRA, PPM1D, NLGN4X, KLHL7, ANK1, PLAT, VCAN, TAGLN, DRAM1, GADD45A, PDE4B, ACADVL, ZSCAN10, DDB2, CRIM1, TXNRD2, SLC38A1, ACTA2, INPP5D, PRDM1, CD44, SIL1, CHST15, RGL1, TYMS, ANXA1, MT2A, NHLH2, TNFRSF10B, BBS9, SIPA1L2, ITGB5, TRIM22, PHPT1, VWCE, SESN1, RPS27L, COQ8A, OLFM1, SAMM50, OGFOD1, OSBP2, PRELID3A, IL23A, CDKN1A, ASTN2, HPCAL1, SULF2, TPM3, CUX1, GLIPR1L1, SLC7A14, SLC30A1, GRHL3, GPX1, AKAP7, ENSA, RCAN1

Column: pone.0053003.s007.txt--Unnamed_5
Genes (60): FLNC, S100A11, SERTAD1, FGD5, GPER1, TENT5A, CFD, NDEL1, ISYNA1, IER3, EMP3, WDR86, EBI3, SERTAD4, EEF1A2, CENATAC, ACCS, FBXO22, LYPD1, TUFT1, ADM, UBASH3B, SCP2, ID3, MRI1, CREB5, ATP2B4, ICA1, SERPINB6, TRAF3IP2, SYTL1, BCAS4, GADD45B, RHOC, INKA2, RHOU, INPP1, GDF15, CTSH, TACC1, CMTM4, ALDH1A3, TAP1, CEBPB, SLC3A2, SCNN1A, WFDC2, GTF2E2, OSBPL2, TRIB3, RHBDF1, ITGA3, C1QTNF6, GADD45A, STC2, FBLN2, TMED3, RCAN1, PDLIM1, SLC44A2

Column: pone.0053003.s007.txt--Unnamed_7
Genes (149): PPP2R2B, TIMP4, CHRAC1, BNC2, FARS2, RIT2, ZNF597, RASL11B, TJP2, RBPJ, MTHFD1L, STK11IP, USP16, FERMT1, NANOG, TM4SF18, PFAS, ANOS1, ZDHHC16, PNKD, PEF1, ZNF827, NELL2, PYROXD1, SEPHS1, GPATCH2, NAE1, TCF4, PLPP3, CD320, SMYD3, GDF3, USP6NL, TMT1A, CDKAL1, AIG1, ADAMTS8, VAT1L, SLC13A3, CENPU, TMEM222, DIAPH2, LANCL2, MSMO1, CABLES1, FOXO4, MBD3, KIF11, KCND2, ACAT2, ZSCAN2, EIF6, LEFTY1, PIGW, HMGN2, BID, SKIL, GTF2IRD2, ITFG2, NAGPA, SETD1A, ADI1, METTL25, MTHFD1, TMEM132D, MT1X, USP9X, NRN1L, MB21D2, NEBL, AK2, TMEM208, SLC22A3, BEND3, RBM15B, MED27, ABHD5, DNAJB6, GPC4, ADPRHL1, PMAIP1, GPC6, ALG5, POLDIP2, NDUFA9, TDRD3, STAG1, ODC1, RRP12, CYCS, DDX23, GABRB3, IDE, SPIDR, ZC3H4, MT1M, OSBPL10, POLR2L, AGAP1, RRAS2, MT1F, GPM6B, C1orf53, POLR3B, RPS6KA2, TRMT5, CMSS1, DHCR24, TMEM39B, POLA1, MGAT4C, UBE2C, CMKLR2, ANAPC15, AP1S2, EFNB1, TNC, EXOSC5, DUSP6, ACACA, CCN2, PHLDA1, H1-2, EML1, DNMT3B, EMC8, GABPB1, LAPTM4B, THBS2, ATP5IF1, SIVA1, MT1A, MAP7, HEY2, SAFB2, XRCC5, SOCS2, CYP26A1, TCERG1L, ADGRG2, SKA2, MT1H, DDX46, CHCHD3, ARFGEF1, METTL17, FAF1, SYNCRIP, TIA1

Column: pone.0053003.s007.txt--Unnamed_9
Genes (75): BUB1B, PSMD12, ZNF609, BUB1, LCMT2, H2BC5, FMNL2, GPATCH4, RPL37A, SRSF3, TOX3, DDX28, KBTBD7, PLP1, COMMD10, DLAT, PLK1, RIF1, EMG1, LIN9, PDGFRA, ATP11C, DEPDC1B, DLGAP5, FBXO30, TOP2A, CYP20A1, RPL29, DDX10, BORA, UGP2, HYLS1, SOX11, DCBLD2, LZTS1, CDCA2, MEX3C, SUPT4H1, KIF23, LEMD3, RBM12, IDI1, GJA1, INTS13, ING1, DERL1, NPTX1, ABCE1, SHISA2, HMGB1, SHISA3, NLGN4Y, PLCH1, TIMM23, NECTIN1, JAKMIP2, HMGCS1, LZTFL1, CDCA3, MEGF10, CTSC, PDS5B, SQLE, ZNF22, LRIG1, KPNA2, FDFT1, ENY2, B3GAT1, HORMAD1, TARDBP, HMGB2, MED7, HMGCR, HESX1
